Paper: PMC9676033
Gene lists read by software from the paper's tables and supplementary files (Rummagene). Names were converted to human gene symbols, whatever the organism studied; row order is not kept.

Column: mgen-8-862-s001.xlsx-Table_S3_Host_cluster_info-Unnamed_4
Caption: Supplementary material 1  Click here for additional data file
Genes (377): CAV3, MCM5, PARK7, PXN, RPL8, UQCRB, EXOSC2, NHP2, SLC25A4, SLC25A1, ORC6, MRPL16, UBB, INIP, PDE2A, CLP1, NDUFB2, KARS1, MRPL47, RPL27, RACGAP1, PPIE, ETFA, SRSF1, PCSK6, RPS14, OAZ2, CSGALNACT1, NDUFB11, IGF2BP3, TGFBR2, PLSCR1, NDUFB3, POLR2D, RFC4, WDR83, CHMP2A, WDR12, PLSCR4, AP1S1, COX5B, NFKB1, POLR2H, SHMT2, MRPL36, H2BC9, COL5A1, TIMM17A, RPS5, ALDH1A2, MRPS23, SNRPD3, CALCOCO2, H2BC18, GINS4, UQCR10, KAT5, NDUFB1, COQ7, COX6C, MRPL10, NDUFB10, NUCLEOLIN, MRPL20, MRPL49, PSMB8, PSMD8, COX4I1, TREX2, FAF1, SF3A3, NCBP2, FASTKD1, NDUFB5, MRPL34, MRPL43, RPS15, CLSPN, TMEM126B, DGKD, H4C1, ATP5F1A, STAT3, SMAD3, KLF4, RNF8, ABL1, EEF1D, RPS29, PSMA7, NDUFA11, RPL4, MCM3, H2BC11, MRPL32, MRPS7, MRPS10, PSMB1, NFE2L2, ALYREF, PAF1, CYC1, PRNP, NDUFS5, H2BC3, TXNL4A, PHB1, EIF3G, NUDT21, UBL4A, PSMB4, UBC, COQ9, NPM1, TEFM, RPS11, H2BC5, MRPL21, COX6B1, NDUFA13, DDB1, HNRNPH2, H2BC14, NEDD8, RPS27A, SNX9, SWI5, ARID4A, TRMT10C, HMGA1, NDUFB6, NOP14, MRPS2, ATP5F1C, H2BC13, ATP5PB, GRWD1, MRPL12, RPL17, ERAL1, MRPS35, AP2M1, MCM6, NDUFB7, MRPL27, SDHB, SPCS2, SSH1, NDUFA5, FEN1, CCT4, RPLP1, PES1, PSMB3, RPL23A, TFB2M, MRPS34, MCM7, MCM10, MRPL52, TGFB2, NDUFS2, PTK2B, H2BC15, B2M, PSMB6, AP2S1, OAZ1, GTF2H3, PARP2, NDUFA12, LSM5, NONO, RPS6, UQCRC2, H2BC21, NPR1, ZCRB1, HYAL2, MRPL44, RPL19, MRPL15, MUS81, RNASEH1, RPS6KA5, IMP3, CCNB1, ASF1A, EARS2, RPS16, AGT, CDC6, MRPS24, RPL18, TFAM, RPL36, NOL9, RCC2, MRPS11, XRCC1, COX8A, CA1, COX7B, CCN1, NDUFA1, ACVR1, ISY1, NDUFA2, RPS17, TIMM22, RAB1B, MRPS14, VCP, CYCS, RPL38, HNRNPF, RPL29, RPL26, PPAN, EPHB1, CBLB, PLAT, UQCR11, RELB, MRPS15, H3C1, RBM8A, RPAIN, GNL3, PINK1, RPS24, MCM4, KNSTRN, ATP5MF, RPS4X, CD46, BIRC2, NDUFC1, NDUFA7, RPLP0, SOS1, FOXRED1, SERPINE2, ZMAT2, BCAS2, TRAF6, PSMA8, HNRNPUL1, RFC5, RPS8, HMGB1, POLR2C, AURKAIP1, PIK3C2A, TIMP1, CETN2, H2BC26, MRPL37, RPS3A, SMAD7, CWC15, DNASE1L1, FTSJ3, SACK1B, MRPS16, HTATSF1, ETFB, NDUFAB1, RPL12, XRCC5, PSMD10, CA3, COXFA4, MRPL45, SNRPF, BIRC3, PTPN1, TIMM23, NSMCE4A, RECQL, H2BC12, RAD21, SLC25A6, ATP5PO, UQCRH, MRPL9, MRPS33, JAK2, ATP5F1E, RPL35, MSH2, MCM2, MRPL24, RPL15, PSMA4, COX15, MRPL17, ANK3, POLR2K, FRG1, TIMM50, NDUFS8, CPSF2, CHFR, MRPS30, SERPINB3, CHCHD1, SRP14, UBA52, SLC25A10, RPL13, UQCRFS1, BABAM1, KPNA2, RPS13, NDUFS3, TIMELESS, NDUFA6, EXOSC8, SERPINB11, APP, MRPS17, NPR3, MRPL42, SLU7, MRPL35, MRPL4, NFKB2, SERPINB2, MRPL18, SF3B2, STYK1, MSH6, WDHD1, ZNHIT1, SLC25A39, PPID, MRPS12, RPL36AL, RPL21, CCT7, NDUFB8, PPAN-P2RY11, RPL13A, ATP5MC1, HS2ST1, GTF2F1, HIGD1A, MRPL11, NAA10, NOP10, MRPL51, EXT1, SERPINB4, NEK2, RPL5, NDUFS7, RPL3, MRPL28, MRPS18B, RPL11, YBX1, SMURF2, TOP2B, H2BC17, UQCRQ, DHX40, CHEK1, SPCS1, CCT5, BUD31, CCT2, RPS23, CDK1, CCT8, CCT3, DNAJC8

Column: mgen-8-862-s001.xlsx-Table_S12_Negative_network_info-Supplementary_Table_S12_Network_and_expression_information_of_genes_with_highly_negative_correlation_-90_describes_in_Fig_7D
Caption: Supplementary material 1  Click here for additional data file
Genes (13): DYNLL1, CALM2, TP53, SKP1, HSP90AA1, ATP6V1A, CAV1, ACTB, EEF1A1, DYNLT1, CALM1, ILK, EEF1G
